Source: Rummagene, which extracts columns of genes from supplementary tables. Genes are given as human symbols even where the study used another organism, and not in the table's order.

Genes (20): COL11A1, COL1A1, COL1A2, COL3A1, FAP, FN1, LOX, MMP11, MMP14, P4HA1, PDPN, PLOD2, POSTN, PRRX1, SERPINE1, SPARC, TGFBI, TWIST1, VCAN, VIM
Column: v1.xml-Table_5-Gene

Paper: PMC13566000
